Paper: PMC13612507
Gene lists read by software from the paper's tables and supplementary files (Rummagene). Names were converted to human gene symbols, whatever the organism studied; row order is not kept.

Column: Table_3.XLSX-DEmRNA-Table_S3_The_results_of_DEGs_DEmiRNAs_and_DEcircRNAs; Table_5.XLSX-GeneCards-Table_S5_List_of_DEGs_and_nine_gene_sets_of_programmed_cell_death_inflammation_immunity_and_oxidative_stress_and_their_overlapping_genes
Genes (28): EDN1 GPR171 LCN2 SPIC CCN6 IFIT1 ADGRL4 SLC25A13 PLA2G12B CYSLTR1 TBC1D10C TSLP PGLYRP1 PLN FAM110C KCNN4 ADH1A FGF17 GBP2 SPP2 RSAD2 PKHD1 SHE ACTA2 BCL3 TMEM26 ALAS2 CLEC2D

Column: Table_5.XLSX-GeneCards-Unnamed_2
Genes (681): KIAA1191 TRIM72 IKBKB STK38 CPSF6 LRP1 SOX17 KRT8 SNRPF ZFP36 KEAP1 RIOK1 ANGPT2 LRRFIP2 NINJ1 SHARPIN CD274 ACVR1B ACHE GSK3A NGFR CD40LG MMP13 EPAS1 RPL13 PITPNA SLC25A13 TRAF3 ZKSCAN4 GNLY KRT6A OPTN PREB ACTC1 HNRNPH1 NUDT21 FUS WDR77 RPL23A NSUN2 IDH2 BID GOLGA3 PAWR XRCC1 PYGM KL KRT10 COPS2 TUBB4B FAP AHSG TP63 NR1H4 IDO1 GJB1 ATG5 NUP214 HPSE GCC2 STXBP1 GBE1 OBI1 ERH PARP1 C6 UBE2H EGFR SIRT2 NLRP3 CXCL1 IL24 RPL26 SRSF6 TUG1 RPL22 NFS1 PPP1R3G CAPZA1 RCN1 IL37 CCT6A ZSCAN20 CASP4 EEF2 TPM2 TUBB4A IL1A OTUD1 UBC MYL6B RIPK1 CALML5 CADM1 CFLAR SIRT5 AGFG1 JAK1 DRD2 RPLP2 TLE6 H1-5 BMI1 RPL5 VCP S100A6 RIPK2 PINK1 APOOL EZH2 PDCD6IP CRTAM RPS27L CALM2 PYCARD BRAF RB1 ZNF391 TNIP2 ULK1 TRIP6 CALU TNFRSF10B FKBP1A NAT2 RPL34 CALCOCO2 LZTS3 PKP2 CEP170 HIF1A CASP2 RFWD3 SLC25A10 STING1 MAP1LC3A FMR1 RPS6 ATP2A1 TSC2 LACTB CHL1 SNCA SGK1 SOAT1 COXFA4 CPSF3 RPL6 PRKN CBL NFKB1 MYL12A PRIMPOL RPL11 RARG DDIT3 IGF2BP3 CGAS DDX17 TANC2 TANK HSPD1 RBM25 MKRN1 HNRNPH3 MYD88 HSPA1B TNFRSF1A CHRNA4 HSPA8 MAPT CDK9 CASP3 IL18BP RPL7 HNRNPM TP53 SYNCRIP KHDRBS1 IFNB1 G3BP2 KCTD5 CALM1 S100A4 IGF2BP1 RPL23 C5 HELQ IKBKG KRT14 RPS27 TNFAIP3 CTAG2 UBE2D3 VBP1 WRNIP1 PPM1B SLC25A6 RPS29 KRT18 TRPC6 APC EIF2AK3 TCOF1 MRPS12 UBE2L3 BDNF PIK3R3 MLF2 PGAM4 MAIP1 TPM1 TNFRSF25 CCT3 MAP3K7 TAX1BP1 PABPC1 PKM XRN2 XBP1 TARDBP SRP14 PRSS1 TICAM1 COPB2 AFP CCL2 CHMP4B TYRO3 MYC SIRT3 KLHDC10 RPS14 SLC16A1 CDKN2A IFNG TLR4 PDLIM7 LCN2 PLEKHA5 SF1 IVNS1ABP PNN RAD23B RPS25 HSPA1A ZNF7 GTF3C3 UCHL1 BCLAF1 ASIC1 PIKFYVE JUN BRD4 KLF6 CASP10 ADAMTSL4 SERBP1 RPS13 MYCBP CDK1 RPS4X TUBA1B TRA2A MTX2 TRIM28 TUFM SRC RALBP1 GSDMD PAK1 PDIA6 HNRNPA1 KRT9 SIRT6 BIRC3 IL32 FNDC5 HPRT1 CCT5 SRSF7 MYH9 AXL FLOT2 SRSF10 DDX3X CERK LIMCH1 PRDX1 RPS16 RPL17 TAB1 ZAN COPA STAT3 ADAM17 SRRM2 MTOR PDIA4 CTSD TAB3 KIF11 TNFRSF1B FLII CHTOP HSPBAP1 FAS SNRPE DSTYK NRIP1 TNFRSF8 SACK1D FASN TUBB6 TNIP3 ELAVL1 LARP1 TIMM50 AP2S1 SLC30A9 PPP6C CLEC7A FAF2 HTRA2 GLTP NME8 RPS26 SRSF4 MAP1B RPL35 CHUK ATF4 RARA SYVN1 EIF2A TRAF6 CCNT1 TUBA1C AREL1 KRT16 RELA CCT8 CASP1 CTSS RBMX SCYL2 NFE2L2 CAD MPRIP ADRM1 RPL7A DNAJA1 PNKD C7 BAG2 RBCK1 TXN H1-10 TXNIP LGALS1 RPS17 AIFM1 AIM2 TGFBR1 MIB2 MYL6 PALMD UVRAG PABPN1 S100A10 AHRR MAPK1 DNMT1 OPA1 AVEN ESR2 BRAP YBX1 CASP7 LITAF ATAD3A HMGB1 FNDC4 PCBP1 SLC25A1 RPS10 CASP6 RAI14 RPS23 ESYT2 UBAP2 AURKC RANBP2 SP1 BNIP3L UGDH POF1B SEC16A UBL4A PRPF8 TRAF5 PLEC XIAP RPS18 VDAC2 PSMA3 C20orf204 CASP8 DDX5 FERMT1 TNIP1 HSPA9 SMN2 TUBA4A FPR1 RPL9 TNFSF12 RNF31 IRAK1 GOSR1 MAPK3 MYO1D MTX1 ZNF217 NLRP7 TET2 CUL3 BBC3 SQSTM1 CREB1 RPL3 FIP1L1 PRPF40A SRSF3 TMEM263 BCL2 GRK4 KRT5 OTULIN HNRNPL PADI4 DAPK1 KRT7 RBM14 TRADD LEF1 EIF4EBP1 TCP1 ZFP91 AFG3L2 IAH1 MAPKAPK2 SPATA2 BNIP3 YTHDC1 HSPA5 TPM4 BIRC2 TNNT2 AKNA PGLYRP1 LTBP1 CLTC KRT19 MERTK PGAM5 SLC39A7 ANXA1 TLR3 ARHGEF2 RPLP1 TRA2B SKP2 RPL38 MGA SERTAD1 EIF4B SRSF1 NFYA FLT3 RPL29 SIRPA RPS3 SP6 TRAF2 AHR CARD6 IDH1 G6PD NQO1 CHMP1A CASP9 NFAT5 ZNF24 TNFRSF21 NPM1 TNRC6B TRPM7 ZC3HAV1 MYO5A RPS8 RPL28 MYO1C IQSEC1 HRNR FUNDC1 ATXN2L SLC25A5 FLOT1 HMOX1 RHOXF2 GPX4 HSPA4 CHCHD4 HNRNPF PRMT1 THRAP3 CDC42 AIFM2 PLK1 IL4 EGR1 MEFV ADAR NOX4 BANF1 PTPN6 SFPQ PTEN SRSF9 CDC42BPG TNFRSF10A AMBRA1 BECN1 PPP1R12C CYLD MIF OTUD4 DPEP1 CTSB CEP44 LAMP2 CPSF2 C9 TBK1 SLC25A37 XRCC5 MRE11 MLKL HSP90AB1 RPL39 TPM3 NINJ2 ANO10 UHRF1 XRCC6 PRKAA2 TAB2 FASLG PELI1 KRT2 TNFSF10 KRT1 CNBP PANX1 TWF1 BAX LGALS3 MVP IKBKE RPL27 CD74 DYNLL1 ARC AURKA CALM3 RPS24 AP2B1 TRAFD1 HGF USP22 NOD2 PSMC4 CTSL TRIM24 BAP1 HNRNPA2B1 RPL15 LRRC59 RPL12 GJA1 RPS19 ELP1 GSDME CDC7 DIABLO TNF OGT RPL10A H2AC12 BUB1B BCL2L1 ID1 NLRP2 VIL1 HOOK1 RPL4 RBM14-RBM4 RPL13A METTL3 EMD HNRNPU CLINT1 TP53I3 PARK7 MYO1B DNAJA2 TMOD3 STUB1 MYO6 ZNF146 NUCLEOLIN ZBP1 KRT86 CXCL5 LTBR ITPK1 MAPK14 RPS12 DNM1L TMEM165 GSN GSK3B ACTB ALYREF CAPN7 VIM SFTPA1 RNGTT IRF3 NAT1 PRKAA1 PTGES3 CDC37 IPMK AKAP8L CTSH RIGI HSP90AA1 SVIL FADD SSBP1 ALOX15 RPS20 DCD MAPK8 DIRAS3 EEF1A1 PFKL H1-2 HEMGN AGO2 H2BC12 MYH14 YWHAG PKP3 UTP11 RIPK3 ATP5F1C TMEM44 PPP1CB RCC2 YWHAE PRPS1 PCM1 FLNC CUL4A NFKBIA UBR2 MPP1 SMN1

Column: Table_5.XLSX-GeneCards-Unnamed_4
Genes (575): PVALB DTX3L ADAR TPM3 UBR2 CASP3 AHSA1 ATG7 PKN2 LCN2 MELK MRE11 YWHAZ SIRT1 METTL14 IRF1 CHMP1A H4C16 MUC1 H3C13 CGAS CPA3 APAF1 MAP3K7 H3C6 PTEN NCR1 CNR1 AKT1 SIGLEC14 NOP56 ADRB2 TNFRSF21 H3C7 PTGS2 BRCA1 H2AC19 H3-3A BNIP3 CTSG ETS1 SETD7 NOS2 H4C9 ADORA2A NR4A1 SMC4 NR1H2 MKI67 PCSK9 LMNA AMIGO2 CLEC3B GATA1 RSF1 H2BC1 IGF2BP3 CFH GSTP1 NINJ2 USF2 RCN1 VPS28 VPS4A SUGT1 LY96 PRIM2 BCL2 TLR4 P4HA1 TNFRSF11B SOX10 TUBB6 ADORA1 IKBKG HSP90AA1 SRP14 GABRG3 ELANE ZNF329 H3C3 PRIM1 ANXA1 H4C12 PYDC2 VSIG4 GSDMA CRKL NLRP7 SOCS1 USP47 EIF3C TRAF3 USP18 H4C11 ERP44 ZNF532 CRTAC1 PRKN H3C1 SIRT6 TP53 LYST CALM1 TOMM20 HUWE1 PKM H2BC5 TLR2 FUS NLRP3 CHMP3 KIF11 TET2 ABL1 GBP1 IL13RA2 H2BC8 WFDC12 STING1 IRGM MVP RASGRF1 SPTBN1 PPIC AXL ELAVL1 NFS1 FSTL1 MIB1 PRF1 GPER1 DPP9 STXBP3 PROM2 PRTN3 HKDC1 H2BC11 MUC20 SEC22B ANXA3 IQGAP1 H2BC17 GATA6 GSDME ULK1 SLC30A7 SF3A2 BRCC3 IRF9 APOC3 FNDC5 IFIH1 IL18BP SSR1 PRDM1 USP8 NLRP1 TAF6L PRDX6 GZMB UFL1 FGF21 H1-1 CASP9 SERPINC1 LOC102724334 USP9X NFKBIA LETMD1 STAT3 H2BC4 BRD4 SUZ12 TFAP2A TRIM59 CEBPB UBE2D2 H2AC7 MFHAS1 SLC46A2 CD14 VTN CRYZL2P-SEC16B HDAC2 GBP5 APIP H2AC6 AGER HSP90B1 SMURF2 TSLP TLR8 FCGRT IRAK3 BTN3A1 MCOLN1 APOE GABARAP MDH1 PTPN11 ACSM3 ZBP1 CSTB PLA2R1 NFE2L2 DHX9 BAK1 COL1A2 ACE2 MALT1 CALM3 TREM2 RBM26 DNMT3A FXYD6 H2AC20 CASP7 CUL4B CAMP BECN1 TCEA3 OSM H3C8 VIM IL36G LRPPRC PEPD IRF2 H4C6 NLRP9 VDR ASIC1 IFI16 MAPT BGLAP H4C13 H2BC10 DNMT1 CHRFAM7A PGF ZDHHC1 FOXO4 DHX8 NLRC4 ICAM1 RPL7A BTK BNIP3L TNF CA9 IL1A IFI27 RPL27A APOL1 IFNB1 BHLHE41 HNRNPC OTUD4 TRPM2 IL1RN MEFV ORMDL3 S100A9 CASP1 GSDMB CCDC6 FLOT1 SESN2 CXCL8 TFAM TUG1 PAH KLF4 H2AB1 CD55 IRF3 MAVS H2BC3 FOXP3 MAPK14 DEPTOR BHLHE40 EEF2K RBBP7 H2BC15 RPL3 TRIM31 VCAM1 CPTP STAT2 E2F4 TNFAIP1 GABARAPL1 CLEC5A CDK9 SDHB SYVN1 RUNX2 CASP8 GSK3B PANX1 ANO6 XIAP RELA HP H3C11 MTOR CHMP4B H2AC14 FADD ALOX15 RIPK3 IL6 GAR1 AIM2 PRMT5 EED DKK1 STXBP1 BCL6 H4C2 DDX3X GZMA GSDMD H4C4 PRG2 MAP2K6 IL18 SGK1 GGT1 GAPDH SLC16A4 TRAF2 POP1 TNFSF10 COL2A1 BSG PIF1 ANO10 APP ALK CHMP4A SPTAN1 PARP1 HMGB1 CAPN1 NLRP2 ANLN STAT5A PTX3 NFKB1 HDAC3 BST2 S100A12 ZEB2 TAC1 FTO EZR YAF2 H4C15 IL17A H3-3B USP14 PAK2 PDCD6IP H2BC26 MS4A2 PLAUR IKZF1 CHI3L1 IKBKE GSTO1 HDAC6 CDK1 TRAF6 CCL5 TLR3 VPS4B MELTF CASP6 JUN SREBF1 FLNA CD274 ATP6AP1 H3C14 TRIM21 XPNPEP1 TFG H2AC8 CHMP6 TXNIP TRIM24 RPS19 DRD2 BIRC2 CHMP2A GLMN NEK7 CASP5 DGCR8 TRIM45 TACR1 CDKN1B H3C4 RSL1D1 SQSTM1 GBP3 KIF23 FPR2 RIPK1 MPEG1 NDUFA13 NLRX1 H2BC6 H3C2 ATG5 MST1 H2AC4 MAPK11 ATF6 H4C5 PINK1 H2AJ IL13 TRIM38 H2AC18 CITED2 STK4 KCNK5 EGFR SLC4A2 NLRP13 CBFB SNIP1 S100A8 HSP90AB1 H2BC7 H2BC14 H1-2 INPP5D DUOX1 MDM2 H2BC12 EPHA2 RAB5A PECAM1 SNRPN MLKL POLA2 ALPL NLRP6 UBE2D3 BAX RNF103-CHMP3 UTS2 VEGFA MYD88 CA1 NOP2 FOXO3 ATG3 EZH2 KRT80 SLC6A14 DPEP1 CSNK1A1 LDLR GJA1 CHMP4C HEATR5A KDM5D MMP9 MAP3K20 H3C10 ALKBH5 CALM2 IL1B SCAF11 IL37 HTRA1 IL36B CYBB CARD8 FMR1 METTL3 GBP2 ADORA3 IL27 CTSV UCP1 H2BC21 H2AX USP25 SNAP25 MYH9 ATOH8 H4C14 HNRNPA2B1 H3C12 AQP1 S100A4 CASP10 SERPINH1 STXBP2 RBBP4 FAT1 TRIM64 FNDC4 CASP4 DPP8 FGF5 CMA1 SIGLEC15 SPP1 PYCARD SRPK1 APOA1 GNA15 H4C8 DNMT3B ACTG1 COL1A1 FASN YTHDF2 H4C1 NINJ1 USP24 ROCK1 P2RX7 NEDD4 YWHAE IL32 ATG16L1 USP48 HSF1 CHMP2B H2AZ2 TP63 H2BC9 POLA1 SIRT3 NOS1 H1-5 GSDMC ADIPOQ CHMP7 TNFSF13B STAT6 NAIP BIRC3 ANKLE2 ANXA2 ADORA2B CYCS H2BC13 SNRK RRBP1 SERPINB1 TLR9 TRIM25 FKBP10 PPARG H4C3 GALNS TRPA1 SMAD2 CDC37 TIFA ACTN4 RBMX H3C15 TREM1 ARID5B

Column: Table_5.XLSX-GeneCards-Unnamed_5
Genes (953): PHB1 EIF2AK3 LGALS3 MMD CAV1 HRNR PLA2G6 LDHA SETDB1 FLT3 GABARAPL1 PLXNB2 KRT6B CDO1 H1-1 MMP2 SHH BRAF ABRAXAS2 BGN RPS3A FBXO31 NR1H4 EIF3H MIF CRIM1 SIRT6 CHMP1A ZSCAN25 AURKA SNU13 BCAR3 ANP32A RPS4X RPLP0 RUVBL2 PRMT9 WWTR1 RNF113A SPAST SPARC ALOX5 YTHDC2 PEDS1 DHODH TUBA1B UBE2L3 ANO1 TRPV4 CCDC124 DKK1 HSPG2 TCEA1 MAPT EMP1 CLTB OTUB1 NAP1L5 LONP1 XRCC6 ALDH1L2 CEACAM5 ACVR1B UCHL3 ALOX12 ALDH7A1 SCGB1D2 MCM5 HMGCS1 SLC39A7 HADHB ATP6V1E1 CHMP5 ESR1 SHC1 BECN1 VIRMA ANXA2 TXN ALOX15B SNAI2 RPS6 AHCYL1 TUBB4A SLC11A1 NAP1L4 MYCN PPIF TRIM69 CAD FGFR1 FGF4 KDM1A NAT10 CPS1 TIGAR UFL1 CFTR ATG7 RBBP7 TTBK2 H4C1 FHOD1 SLC38A5 MYH10 CCT3 TPM1 RPL38 VAPB MEF2C BNIP3 ACSL5 GCN1 CALCOCO2 CDCA7 CD274 APEX1 MAL2 PDIA6 DNMT1 CCT6A NDUFS7 ATF4 SELENOP SLC47A1 TALDO1 RPL30 NFE2L2 BMAL1 ISCA2 APOC1 HACE1 MYOF ITGB8 OTUD6A HMGB3 LCN2 NACA QSOX1 STOML2 WDR5 WDR76 DNAJC9 STAT3 YME1L1 UTP11 KRT9 RB1CC1 WTAP HCFC2 FZD7 TYMS CUL4B SUMO1 FABP4 EIF5 HIF1A YWHAZ MAD2L2 SLC27A4 UBE2D2 EZH2 FGF21 KRT18 FARSB CHAC1 USP14 SOD1 ACSL6 TNF MFGE8 ATL1 ELOB SMARCA4 NPM1 TRIM59 FOXC1 LPIN2 NOTCH2 PROK2 GCLC UBA1 SPI1 HSDL2 PAQR3 CISD1 ACTB SERPINB12 ATP5F1A NGB LANCL2 ERCC6 RPA3 HJURP DUOX1 VDAC2 CASP8 ERBB2 RPS13 RBMS1 YWHAE CHMP6 ABCB6 COPB2 TRIM3 ADIPOR1 SAT1 NFKBIA PRDX2 SLC12A5 C1QL3 PRMT3 VIM CISD3 OGDH CD44 NLRP2 IL6 PRPF8 ENO1 RPS12 MYH16 NGLY1 MTOR ITIH3 BAMBI MAP1LC3B EFTUD2 ZNF350 GJA1 H1-4 ANXA4 GNB1 OTUD1 PFDN6 IRF1 RETREG1 RPA2 YWHAB H2AX TRIM11 FOXA2 TNPO1 UBE2J2 LRFN5 SREBF1 FOXI2 FOXI3 PANX1 HSPA9 SPC25 MAP3K5 POLR2B KLB FADS2 UBE2D3 SLC3A2 TF SLC27A5 PLTP YAP1 KEAP1 PKM RNF182 SNRPA SF3B2 IDO1 FASN WBP11 METTL3 SLC39A8 MT1G SELENOK COPG1 FKBP2 MAP1LC3A RPS10 POU6F1 TYRO3 OGT PKN2 TRIM46 FASTKD4 MAFG ZFP36 STC2 HADHA NFE2L1 MBOAT7 CDH2 COPZ1 ETV4 ANXA5 AKR1C3 ZNF8 CYLD MTCH1 HUWE1 DNAJA1 MDH2 CST4 KDM3B SLC39A14 CIRBP CIAO2A TECR FOXO1 MCU MUC1 GRN ACSL1 TAF15 CDC25A CHEK2 LTBP2 RPL26 TPM4 XBP1 IL1B YTHDF2 IGFBP7 GABPB1 ISYNA1 KRT1 RNF31 SCARA5 SLC2A12 H2AC1 KLF11 SNRPB HILPDA USP44 HCAR1 KRT19 ELAVL1 C1QTNF6 PPARGC1A FAT1 METTL14 CEP290 TRIM54 ZC3H13 GRK4 ITGB5 ADCY10 DNAJA2 CDH4 LRP8 H1-5 HMGCR PDSS2 CPLX2 ERH HSP90AA1 ACO1 UBE2N GPX3 CYP24A1 RPL13A AIFM2 BCAT2 CTSB AKR1C1 SIRT1 TFR2 ALOX15 RPS6KB2 FHL2 PCMT1 IDH2 ANKRD1 MAPK1 LTBP4 SLC25A31 CD276 MEN1 EEF2 PRC1 MYC GCH1 KRAS TLR4 SOCS2 AKT1 ID3 HTR1D CASP6 RPS27A HMGN1 STING1 MITD1 FOXK1 HNRNPM RBMX PCDH7 KPNA2 ATM ENO2 YBX1 STYK1 NOX4 KBTBD3 SLC11A2 MRPL19 BRD4 DPP4 ACADSB ULK1 TPM3 SNAP29 ARCN1 ANKHD1 ACTC1 KIAA1614 LPIN3 TBC1D5 ATIC SOD2 MALT1 GNB3 MYL6B PRNP CYGB ASXL1 TXNIP UBE2G2 DCAF8 CIAO1 TUBA4B FPR2 HNRNPL HK2 RBBP4 SKP2 PGK1 SGK2 FBLN1 APP SENP1 HELLS H2AC21 CD36 ANO6 AMBRA1 POLR2E FXR1 KLHDC2 RELA SEMA5A FXYD6 SLC25A10 CDKN2A CTNNB1 RPL7A FMR1 DPP9 MYH9 MEX3A CISD2 GALNT14 KRT17 TUBA1A SCD GSS BNIP3L UBR2 SOCS1 UBE2O SF3B1 AR ADAM15 CARS1 RPL34 SNRPD2 DECR2 HMOX1 RBM15 SETD7 CKB LGMN RPL24 KLF15 SESN2 PRKCSH SHARPIN RPL10 FTMT NLRP3 KPRP RIPK1 NQO1 ACTBL2 OTUD5 ABCC5 PGAM1 LAMP2 ASAH2 HMGCL PDIA4 LTF EFEMP1 TGFB2 ME1 SIAH2 H1-3 NKAP CDKN1A ALKBH5 DHX9 CFL1 YTHDF1 TIMP1 TTC7B ACSL3 H1-2 FUNDC1 RAB13 MYO9B YTHDF3 FBXW7 PSAP C19orf12 MDM2 SAT2 EGLN1 MPO CBX5 ITCH IL4I1 HTR2B ANXA3 EWSR1 PLAUR TRIM36 ANP32B LPIN1 DECR1 USP10 XRCC5 LPCAT3 NFS1 TNFAIP3 RPLP2 TXNL1 TRPM4 REST IBA57 PRDX6 TRPM7 HNF4A ELOC COQ2 DPYSL2 FFAR2 BACH1 FDX1 GSK3B RUNX3 VDAC3 TNFRSF19 CYB5R1 H2BC12 SLIRP PCBP2 PCDH20 RB1 ITGA6 FTL STOM PYCR1 PPARA NTRK1 COX5B ALDH1A3 MYL12A SLC31A1 ALYREF HCFC1 RUVBL1 TPD52L2 PNO1 COPA POLE2 SEC24B HLF SQSTM1 KRT6A SQLE TAX1BP1 S100A4 HNRNPA1 HECW1 AHCY TRIM28 PSMA1 EIF4H SPTLC1 EHHADH CTSE MELTF CUL4A RPSA FXN PRMT7 CSTA PSEN1 PLIN2 HNRNPC NAP1L1 TMEM164 CELF2 HPCAL1 SRSF8 BAP1 GOLGA4 MGST1 EPHA2 EEF1A1 PRKAA1 UCHL5 GNAS PCDHB14 ABCA4 ASCL4 COX4I1 USF2 KDM5C MSRB3 GFRA1 VCP H1-10 PGAM5 CD82 SLC40A1 STUB1 TEX264 PDCD1 TGFB1 COPB1 METTL16 RACK1 AIFM1 NAMPT PCNA LDHB CERS6 AGPS CEBPA CDK14 POR MAGED2 CAPG TMED8 AIM2 SMG9 YY1 TRIM6 ASXL2 PARL LRPPRC SPHK1 LIFR SLC35F2 TRIM21 EP300 TFRC NLRP7 HDLBP PDK4 G0S2 TES DDB1 CA9 TRIM26 DNAJB6 HECTD3 SSBP1 KRT10 SIGLEC9 SIRT3 ATF2 FAM120A DPEP1 NET1 HP FSCN1 ID1 SPINK2 MIOX IGF2BP3 ADSS2 PDGFRB SP1 AMER1 PYM1 ECH1 SPP1 COMMD10 RSL1D1 MDM4 CCT4 CD59 PRKAA2 ALDH1L1 SLC38A1 GSTM3 COX7A1 ARG2 PIM1 HAMP GPI ALB PSMD8 GSTP1 JUN TXNRD1 PARK7 CCL5 ALOX12B BNC1 DIAPH3 CTNND1 ETFA SNCA IREB2 SLC6A14 PHKG2 NOX1 MAPK8 BIRC5 DDIT4 SNRPA1 MUC20 SOX2 TBCA STEAP1 PHGDH PROX1 FOXK2 GSTZ1 MAP4 RUFY3 EPAS1 NOL10 HNRNPA2B1 NOLC1 NEDD4L ALAS2 PDIA3 FOSL2 NNT SH3BGRL3 DUSP26 IRF8 SMARCB1 ABCF3 TRPV1 GATA3 ALDOA PIR RPS2 BEX1 SPRR1A STEAP3 CYBB ACSL4 P4HA1 RUFY1 PM20D1 INSR CCT5 CENPF DLST ATF6 PTBP1 CTH LGALS1 VAPA USP7 ATF3 COPG2 HSP90B1 PRRX2 CBS FKBP3 RPS3 HAT1 RCN2 GLS2 CTSZ KPNB1 ZEB1 GPX1 PLXNA4 SQOR SLC1A5 ATG5 ANXA1 HIVEP3 CCT8 RHOT1 GCLM KHDRBS1 ARPC1A TBK1 BSG AKR1C2 TUG1 PCBP3 PSME1 BTN3A1 GGT1 CUL9 NFKB1 ACTR1B MAT2A PTEN DNAJC7 KRT14 GPX2 HSPB1 G6PD ATG16L1 ALDH3A2 TIMP2 RPL8 PCBP1 RBM10 SNRPF KRT2 FOXN4 CDK1 SNRPD1 MAP1LC3C YTHDC1 STK11 SPCS2 MBTPS1 MARCHF6 JAM3 FDFT1 RPS15 SNRPC IFNG TRIM7 RBX1 FTH1 RPL7 TAGLN TFCP2L1 CST1 KSR2 ALG3 YY2 SMC3 KDM4A MUC16 ABCC1 CNTNAP4 CNBP TMED10 DUT HSPA8 NF2 HNRNPA3 IGF2BP1 MDH1 HIPK3 ABCB10 FABP1 KAT5 USP11 PRKCB ACTR2 RPS23 GUCY1A1 FUS CDC42 HDAC10 FANCD2 USP35 GPM6A KRT16 VDAC1 CSRP2 CREB1 GPD2 FH NPEPPS NCOA4 ZRANB1 ALDH1A1 RPL36A CBX3 BCAP31 C1QBP ATP5F1B G3BP1 GPX4 C8orf76 CP PFN2 RPL15 SOX15 PCSK6 DLD EIF4A1 DLX2 PCSK9 DDR2 GDPD5 EGFR BANF1 IDH1 DAZAP1 LASP1 PRDX1 YWHAG NEDD4 HMGB1 PEBP1 STC1 LACTB UCHL1 PGRMC1 HNRNPD KRT5 SLC25A13 DCD NSUN5 COXFA4 HDDC3 TGFBR1 SERF2 SYVN1 PROM2 KLF2 RTL1 TFAP2A CX3CL1 SND1 TP53 FGFR4 RPL5 CASK ARMC5 COPE PTGS2 RPS7 APOL3 HSPA5 GOT1 SLC7A11

Column: Table_5.XLSX-GeneCards-Unnamed_6
Genes (24): HSPD1 SERPINE1 TAX1BP1 DLD SLC25A3 NLRP7 GPX4 CD274 DLAT HMGB1 PDHX ATP7A CALCOCO2 NLRP2 ARID1A C6orf136 NLRP3 SLC31A1 LIPT1 SLC27A5 CDKN2A PDHB SQSTM1 FDX1

Column: Table_5.XLSX-GeneCards-Unnamed_9
Genes (1903): SEC61A1 METTL13 JAG2 RUNX3 CUL1 FGA USP18 BCAP31 RHCG STIP1 TSHB PSMD4 EDN2 TOM1 HORMAD2 DDR1 S100A12 CDH3 BGLAP PCMT1 NASP VIP KLRK1 MAGEA4 CALM2 MBD2 COPA PSMB2 IRF4 DCLK1 TNKS2 PRELP IL17D CP KLF4 RHCE TENT5D NUCB2 PRDM10 CD200 LPIN3 SPN NTRK3 CHRM3 ULBP3 MYOM2 GALNT1 VEGFA CLU KRT23 NRG1 GDF7 PTGS2 NECTIN2 KIF21A NAT2 RHBG MAGEC2 CD59 PSMC5 ODF4 HLA-DMB GAST MYO1B TP53INP1 ALB CAV2 CD70 TTR RECK P2RX5 CIITA RPN1 PPP2R5C SMN1 HSP90AB1 CLPX ACKR5 RPS27A LAMC1 LILRB2 C5AR1 HSPB2 TPI1 KTN1 RHOF FMR1NB BARD1 RLN1 MYO6 TBXT IRF3 CCNT1 ADAM2 TMPRSS15 TP53 SARM1 EPPIN HRAS CXCL9 LAIR1 MAGED4B SSX2 SSX3 STS G6PC2 MPZ CCDC62 ZP2 UGT2B17 C12orf57 FH BAGE SIRPA IL9 NTF3 PSME2 CRHBP PIWIL3 HLA-G KDM5C CD81 SEPTIN1 OSM NPPA KDR BIK HSPD1 SLPI POGLUT2 DHFR PF4 KLK7 CFB TAPBP PI3 PLIN2 LTF PTGER3 PPBP CAV1 ACVR2A F2R PAK2 PADI4 RELA ADORA1 E2F1 STT3A OLR1 RBM26 CD1B HSP90B1 CD160 CCL21 IDE VAMP2 SELPLG BIRC7 TNFSF4 BRD9 EGF GSN PARD3 CXCL2 SMTN ZNHIT6 CLDN3 UPF2 UAP1 FCGR3A ALPP YBX1 ATRX IL4R MS4A1 STAT3 EEF2 RAMP1 KIF2B PA2G4 SLAMF7 SHMT2 GZMB FABP12 ZP4 CSF3 TNNI3 CTSS CASP3 XRCC5 ADA IL18R1 KIT DUSP22 H2BC21 HLA-DQB2 EEA1 GAPDHS CSN1S1 XBP1 IL4 CCL3 CCL25 ITIH4 TRG CHGA TERT TAF6L AMBP ZFHX3 TNFRSF17 YWHAZ GSTO1 PAG1 TNFRSF1A PXDN LSM2 KMT2E LTBP1 ZMYM2 YBX3 CETP CEACAM1 STATH SULT2B1 OGA GSR VHL KARS1 TACSTD2 S100B SPAG8 MAGED4 MKI67 HERPUD1 IL6 TBCE TJP1 CLEC9A VAMP1 MYH14 IL36G EIF1AD MYO1E RBPJ LGALS3BP GLA HEXA SAMHD1 PRKG1 RPN2 PTS MYBPC1 SOX2 SERPINA3 KCNH1 LDHC LRWD1 CD80 TP63 KDM5D ENTR1 MAGEB2 ARG1 HLA-E MMP9 BOP1 STX4 UBXN11 ZBP1 CDKN3 RARS1 CD63 ZRSR2 EEF1D EN2 CCL17 FURIN HDAC3 MYH9 GRP APOBEC3A LTA CSDE1 ENOX2 ENO2 MUC6 ASS1 MAP3K14 CKM SPTB EPHB2 SST BCR ASPG HMGA2 GP6 HMGCR CSN3 RNF17 TNF RCVRN NFATC2 FCGR3B NUCB1 NELFA CAND1 AHR FGF9 SERPINB7 BIRC5 AIMP1 ADRB1 EDN3 DLD COTL1 RPLP2 TFF1 FLT3LG NT5E TNFRSF10D NGF TNFRSF11B SPINK1 NOL4 WT1 HLA-DPA1 CD1E ABCG2 SERPINA6 KCNA4 MYL3 NANOG AKAP3 PYCARD LAMP2 ICAM3 MMP14 CD36 LIMS1 XIAP TARP RPL7 TNFSF11 RNASE1 TAPBPL KLK4 HINT1 F3 CCL18 CMTM6 CLEC12A XCL1 NPHS1 HLA-DRB3 STRADA NUDT6 CCL2 ALG1 VWF FN1 PLIN1 PPP1R14C USO1 SLC9A1 SLC6A3 TRIM28 HSPA1B RANBP1 TRAF6 UPK1B PSMB7 CFP ARID1A WFDC12 TIGIT MAN1A1 PIWIL2 TP73 MYC CD19 CYP2A6 TRB FCAR CD1D SEMA3G IL18 TGFA CCL7 THBD SLC9A3 KLK2 HSPG2 CALR EIF2AK2 RHAG MBL2 IGF2R AHSG ZNF700 CDK4 SYCP1 PRAMEF4 TMPRSS3 MMP3 TPD52 CACTIN COL5A1 CCNB2 SLC18A3 SYT2 USP22 PUM3 PRSS3 AURKC UBE2W HYDIN TAP2 CD109 PDIA3 CANX ITGB3 SF3B1 HLA-DQA2 SLC16A1 PGLYRP1 NOTCH2 MIA CTAGE4 SP140 AKR1C3 PSAP NCOA1 MUC1 CWC27 TMPRSS2 GCLM RAB38 APOBEC3F DEFA1B CALM1 KRT8 BMP6 SLK CCT8 RPLP0 INS NDUFV3 TSHZ1 UPK2 MTIF2 VCAM1 SSX1 ICAM2 ECI2 MAGEA9 FCER2 SLC2A3 HTRA1 OXA1L ANKRD17 ENOPH1 PRKCSH PFKFB3 IL33 PLK4 GBP5 F2RL1 SSX4B TPT1 BRCA2 RALBP1 RAMP2 SPACA3 CASP5 IL17C POLE SSX4 SHC1 MYO9A CTCFL COL4A5 ISG15 IL1R1 AFP RET ABCB1 COL17A1 ANO10 MSMB LBP CCR3 CDC42EP1 MLXIPL HLA-DRB4 VDR DCAF6 CRYAA ANK2 TNFRSF8 ZC3H14 CALR3 XAGE1A PRDX1 GYPC PAH KCNH2 CALCRL DNAJB1 TUG1 TLR4 APOH MYO7B MIF PVR CD40 PGK1 FGF13 XAGE1B RFX4 CRPPA SPATA19 AHRR TSHR GRAP2 CLEC4D SCG5 PRPF31 NLRX1 ABCC1 TLX1 UGGT1 CXCL10 TLR8 PTPRN F10 GPA33 ZMYND8 LMNB2 HHLA2 OLIG1 SELE FBXO44 TAF7L HSPA5 TRPM8 SVEP1 ITGB1 ISG20 CBFB PSMF1 NEFM BRIP1 TDRD6 CR2 DDX3Y PDGFRA IL18BP CXCL8 FGF2 ANXA3 IFNAR1 GYPB THPO PRTN3 GBP2 LEMD1 AZU1 AZGP1 ELOF1 MYL1 EEF1A1 OSMR PTPN22 EPHB4 GGCX CCND2 AKAP13 LRPAP1 CENPA CHEK2 ERAP1 TSC22D3 SDC4 FOS HLA-DOA TSPYL2 SLC40A1 KLK10 BIRC2 NOTCH4 LY75 ADM TNFSF8 NEXN FCRL4 PCNA LALBA HNRNPL ERBB3 ROCK1 ANXA2 CSF2 JAK2 CEACAM8 THBS1 MMS22L TRMT10C ZNF85 NPR1 PPP2CB ALCAM ADAM17 BMI1 P3H4 PLAUR SF1 OLFM4 MAPK14 SLC30A8 SPTAN1 PPARA BMP4 VTN SPANXB1 GOLGA4 CTAGE1 ABRA MSTN NUP210 MUC21 FCGRT TOMM20 ADCYAP1 MSH3 MPHOSPH10 CD40LG IVNS1ABP NPR2 IL3 MAGEA10 LMOD1 LCP1 CLIC6 CTAG1B KRT4 CXCL12 RNASEH2B TSPO PTX3 SERPINC1 CTLA4 DCN UBC GBA3 MOK RAB9B APOBEC3B ATAD3A CYP19A1 MAGED1 PTPRN2 SUCLA2 MSLN VSIR MYO1F ITGA4 CCND1 HFE WNK2 NNAT CNBP MAG IL10 HSP90AA1 NUCLEOLIN MAP2 SELP HSPA8 MYO5B NFKB1 ULBP2 PHF20 MAPK3 KCTD3 HTR3A CYP1A2 NR1H2 RIPK1 DAZL PMEL MTPN ADAM10 ARSH SRC IL5 NLRP3 FBL TREX1 UTP14A ARPC4 ZSCAN21 MLKL GAL GATA2 FGF1 ZNF395 EIF2S1 TTN ITGAL MGAT3 NLRC5 PITX3 GUCY2C NRIP3 TAF1B PDGFD SYNE1 ADAMTSL1 GOLM1 PEDS1 CNP SAG NAA15 MUTYH ZG16B HMGB3 PRKCI MEAF6 SLC45A3 GLP1R CGAS TSC1 F9 TSPY1 CD79A ARHGAP24 CPQ CD33 CALML5 SNRPG PAEP IL17A CNTN2 PDHX FKBP5 FGF5 SPECC1L DCAF12 TUBA1B XK HSPA2 CALM3 TEX101 HSPA4 SYK HTR2C DNAJC2 CDH1 IL11 RBP3 CRTC1 IRAK4 VDAC1 SPESP1 MYLK SLC45A2 NARS1 SERPINB4 EMD RAPGEF3 NEU1 PRKCB PRLR DSG3 XYLT1 ARID4A CD27 PRKCA NEUROD1 CCL28 CSAG3 SARS2 CFHR5 HPSE CBR1 ALK ATF5 BMP2 OTC SARS1 SPATA2 CSPG4 PRKCZ ALDH4A1 ZDHHC9 ZNF638 DEK EN1 DNAJB7 PPIL4 CD74 MYOM1 RSF1 ETS1 PPP2CA SUV39H1 ZNF608 SNRPN PPP1R8 DYSF KPNA2 HP HOXC6 CD22 CPA1 CD226 TNFSF9 NF2 TNC ARMC3 ACE H2AX F2 IL16 HSPB1 CSAG2 MME ROPN1 CCDC54 IFNB1 CACYBP BCL2 DPP4 FAP RO60 OIP5 F11R CD46 CD177 CALCA MLH1 CXCL11 PRAME RIPK3 FAT3 CCDC68 DNAH8 VTCN1 NPSA PPP1CA CSF1R XRCC6 TNFSF13B HMMR BCL2L1 SDCCAG8 FASLG RAB5A PPIA SERPINB3 AKR1A1 JUN CD79B RAMP3 SCN4A G6PD HMGB2 BCL6 BRAF PLAU CXCL5 PNP CLPP CTSV LRP1 MOG EIF4EBP1 IGF1 TCL1A CDKN2A MMP7 CERS5 LGSN CYP21A2 CR1 ACRV1 AFF1 PSMB8 EED ITGAV GJA1 TICAM1 HORMAD1 USH1C MC1R ITGAM TLR9 HSPA14 PLEKHA8 SPRR2F TUSC2 ELAVL3 WTAP ZP1 CABYR FGFR4 ELANE RUMY1 IL2RA CASP7 MAPT IDO2 CD69 ALG3 PDCD1 SLC9A2 ABCB5 IAPP TOP2A GCC2 KITLG EIF2AK3 S100A8 CD44 APOA1 PMS2 MAZ HSPA1L STAT2 AKT1 GGH SOX1 PRC1 SIGLEC12 IL33R PHF11 CDK1 TGM2 ITGAX IL23A CFHR3 ROS1 EGFR MDM2 CCNA1 CCL11 AIRE IMPDH2 YTHDF2 IL13RA2 GZMA CD4 VCP MRS2 PCED1A FOLR1 DHX9 CASP1 CMKLR1 CD207 DNASE1 NUDCD1 IRF1 TNFSF13 SOD1 GSDME SOX9 CTSL MELTF BTN3A2 TNFRSF11A SETDB1 ITPR1 IL17F CAMP HOXB7 SMPX TLR7 GLCE OTOA TNNT2 ARG2 MGAT5 ATRIP PRF1 BIRC3 FCRL6 IL1B ZNF202 MAN2C1 PMP2 PPA1 MOGS TKT NUSAP1 CCR7 APCS EMCN EPO AGFG1 COL3A1 FUT4 SLC25A4 NFATC1 EXOSC5 UPF1 EIF1 CLDN11 CCR4 LRP2 CCR6 GPC3 SAFB VAMP7 CREBBP ELAVL4 UBE2V1 SLC7A11 ARSA HLA-A CSF1 TIMP3 ACKR2 P4HB CEP83 ENO1 KDM1A PRPF38B IGF1R ANXA4 MAGEA12 SERPINH1 PTPRO RIGI SOX10 CD52 SPAG1 PTPN2 THBS2 NEDD9 LY96 ANKRD13A GSK3B YES1 SART3 RTN4R TAP1 TIRAP ADAMTS13 GLO1 DNAAF6 IGH TRIM21 CENPB TLR2 PON2 ANO7 DUSP5 RAD52 PANX1 CDK6 M6PR LILRB4 MYH8 IFNA1 DST MAN2A1 CAB39L SPAG6 CCKBR TSC2 CBLB IL2RB LSM11 CCL16 ADAMTS5 CA9 GANC SP3 PLA2G7 CRYAB DCT NPM1 MICB NRAS HMHB1 NEK1 MYL2 ZNF839 IL2 FBXO9 CYP24A1 IDH1 CNR2 PDPN CTNNA1 CLIP1 HLA-DQB1 EYA2 INTS13 LGR6 TMPRSS13 TNFRSF4 GDF15 CREB1 ATR ADRB2 JPH4 HNRNPDL MITF TACC1 MRPL28 CCR2 SLC6A4 TPBG CXADR TSPAN32 KIAA0319L VIPR1 N4BP1 PPP1R3A KRT1 SLC6A2 CSN2 SECTM1 NR3C1 CD86 GBA1 CXCR5 PTGER2 RPSA BCAR3 F5 S100A4 AGER MST1 MICA PLOD3 TRAPPC1 MAGEC1 PAK5 IL12A BRAP TNFSF18 DEPDC1 BAD SBF2 OMP ARHGAP45 RNF167 TET1 APOBEC3G FANCD2 SPAG17 IGLL5 GATAD2A GYPE CAMK2G ARSB LDHA IFIT2 COL4A3 KLK6 PLG MYO9B THOP1 FGFR2 PSMB9 RHD CHRNA1 CD8A CD99 CDK12 SYPL1 CEACAM6 OGDH ABCC3 BPI DLAT RNH1 PTCH1 FNBP1 RPL36A-HNRNPH2 GIPC1 PSMB5 NXF2 CD209 PSMB10 PRDX4 SCP2 RAC1 CCR10 IDO1 EPAS1 HLA-C USP8 CLDN6 FAH PHF3 IL12B GNLY CHRM1 RPL3 GPT FABP7 CTNNB1 MAN2B1 CCDC73 IFNA2 DEFA1 SLC17A5 IL5RA UIMC1 GAD2 CALML4 TBK1 LHCGR STAB2 CD47 SEPSECS NGFR SCN5A VIM TBC1D2 STAT6 IMMT YWHAB AGR2 H3C14 RB1 CGB3 ANPEP SAA4 MIA3 ANKRD36B TTK DNMT3A CTSD CDX2 GPI PSMB4 CPA6 NGLY1 ICAM4 HDAC6 CD38 GLUD2 C4A ACKR1 MYO5A AARS1 HSD17B12 S100A1 PDX1 HDAC9 P2RX7 ANTXR2 NOX4 PABPN1 SERPINE1 TNFSF10 MLN GBA2 IL17RA MAP1A ACE2 CD3E FCGR2C HLA-DMA TFRC ID1 LAG3 IGK RHOB STING1 PSG2 GUCA2A HLA-B LY6E CEACAM4 HABP2 EPHA2 TYR WFDC2 SSX5 KLF13 HSPA6 FAM153A CCL5 RPE65 GLB1 ZP3 FGF4 HEXIM1 COMP TSPAN15 BPIFA1 FBXO39 S100A6 STARD10 IFITM3 KIR2DL1 CASP9 CAT COL4A4 FOLH1 SKAP2 RACK1 PSCA HAVCR2 AIMP2 GRN CYB5R3 EPCAM SELENOP MRC1 BID LACTB PIK3CA PAGE5 CDKN1A RLIM OTUD7B TTF2 CHRNA7 PALLD SPP1 ANG MSH6 TMEM31 WRNIP1 ITGB2 MYH7B S100A7 MAPK12 TGIF1 GCNT2 STAT1 FCRLB PTPRT ANXA5 LOC102724971 INPP5D GLI2 TRAF3IP2 CAGE1 ABHD16A MESD SLC7A5 ST14 CHKA STK11 TALDO1 GALT DDX3X HBG1 GC NAT1 TSLP BRD4 TLR5 CASP6 RARRES2 IL6ST HEPH ODC1 GFAP RALA TAT HLA-DRB1 ST6GALNAC1 CRK GPRASP1 BLTP2 DPPA2 APOB NCAPG PRPH2 IFNG TUBB4B FYN GYPA PTPN11 GBP4 CTSG FHIT MS4A2 JAK1 CD58 EGR1 CFI DDB1 PPARG ATM AICDA SLC2A4 HLA-DQA1 ADAR EGR2 UBE3A PROM1 MMP11 CCL20 TCF21 CXCL1 NAGK AMFR ANKRD30BL CCL4 ACR CTAGE9 COL7A1 LAMP1 LDHB MPIG6B CD14 PGD GPX8 CFLAR GCG CD83 UCN CD34 OMG CALCOCO1 SAGE1 MVP C3AR1 GHR CEP290 MYO7A EDNRA BCHE NOXA1 LGALS1 SMARCA4 C4BPA MX1 PLA2G2A BMP3 ULBP1 SNCA HAUS8 CASP8 UBE2T LITAF REPS2 LEP IL13 GIP MED6 MMP2 ADGRG1 HLA-F PARK7 ICOS LGALS4 TXN EZH2 FBLN1 CEP85L UCHL1 HMOX1 LGALS9 ANAPC4 GATAD2B KDM5B CKAP2 CD55 DDAH1 PVALB SNRPF MAGEA3 CCDC83 CYP1A1 LBHD1 NTRK2 ARHGAP11A C1QBP SLC4A1 MANBA IGBP1 SEMA3A EXT1 PAX2 MBP STEAP1 COMT HDAC5 CCDC18 HEXB MMP1 NES RBM5 IBSP PLA2G6 F13A1 IL37 NR5A2 ELAVL2 C3 ARRB1 GUSB TH BCAS3 ABL1 HIF1A IFNGR1 CBLIF SDCBP BECN1 CYCS ELN FIBCD1 PLAAT3 CD68 EBNA1BP2 BAK1 LMLN TLR3 GAS6 PPP1R12C ID3 SOD2 GAA LMNA PIDD1 ERVW-1 PLA2G1B TPO ANXA1 PON1 CD2 MLANA SETBP1 TIPARP PRDX2 THY1 TBC1D4 MAPK1 PSME3 PLAC1 LGALS8 COPG2 LURAP1 PDZD8 ZNF750 TGFBR2 HSPA1A CGA ST8SIA4 PHB1 PDGFB PRDM1 TUBB3 ASF1A TLR1 HLA-DOB NR3C2 PDIA6 CD9 SH3GLB2 ZFYVE16 TGFB2 HLA-DRA SIX1 SPAG9 LRP1B VSTM1 INHA BMP7 PTPN3 FPR1 NEMF PCSK9 GAGE1 LEPR AKAP4 ITGB7 FLT3 FBXO7 PPP3R1 MSR1 RABEP1 BAP1 POU5F1 HLA-DPB1 EIF2A FOXP3 MCL1 RLN2 HDLBP OXT CCL19 GUCA2B HACL2 RNPC3 MTR FCGR2B ZNF346 MGAT1 KRT17 MDH2 FUT8 RIOK1 PDCD1LG2 ALG8 CES2 STAT4 LPO SCAF11 LILRB1 BLZF1 ENG LIPA PPP2R3B DSE RBM14 BAX HELLS MAN2A2 PRKDC KLK3 TEX19 PRPF40A NUMB HYOU1 ATP2A2 IL23R AUTS2 CD28 CTAG2 PIK3R1 DDX43 MPO LAMA2 GANAB MAP1B TGFB1 SCGB2A2 ACP3 MPP1 GALNT13 HGF NFE2L2 FCGR1A TNFRSF1B NR4A2 IL27 USP32 TXNDC16 DPEP1 SOX21 GP2 XDH C11orf65 MUC4 CSNK2A2 MAGEA6 GAPDH SHBG FCN2 TASOR ACTG1 INHBA PIK3C2B CCDC34 OGFR DSG1 NOX1 ACRBP PREP TNFRSF10C AURKA PTTG1 TMBIM4 CXCR3 TNFRSF14 STUB1 TP53BP2 GATA4 CGB5 CLEC4A KIF15 SART1 ASTE1 ING1 NTN4 DBH ITGA2B PTEN TNFRSF10A EPRS1 EIF2AK4 ACAN TRA CES1 ALOX12 APP CALB1 SERPINA1 TPH1 PTPRK HMSD CCR1 ERV3-1 A1BG PLP1 FBXW7 ERO1A NFKBIA ZNF768 ITGA2 EDNRB ROM1 MYO1A CDCA7 CD276 SELL GAD1 KRAS SOX3 ST13 RALY NXF1 RHEB MTOR KNG1 OPA1 CTAG1A LTB4R2 AGT TF CXCR4 FCRLA CTSH DUSP12 STAT5A ACTR5 NAGA CHRM2 SIM2 NTRK1 STT3B MMP13 TSGA10 FGF20 CCL22 CEMP1 CHD4 EPS8 RIPK4 ERGIC3 PIP PSME1 STMN1 TRD BTK PARP1 GNAS ANXA6 CFH ICAM1 NUB1 HMGB1 ACO2 PRG2 GAGE12I YY1 OPN1SW AKR1B10 MUC2 MYO5C KMT2D CUL4B IGF2BP2 IL1RAPL2 NCAM1 KEL HLA-DRB5 CSNK2A1 APC MYD88 PRDX5 MYCN NOS2 HSPE1 PTHLH AREG SPA17 TRPS1 MUSK ECM1 COL2A1 RPA1 SIK3 CREB3 CD247 SGO1 F8 ITGB4 RNASEH2A FUS UPK3A IL15 KRT19 GHRH MYO1G SH2D1B NCR1 TREM1 C1QA RRP7A SP1 CD274 FGFR3 SSB ACHE PSIP1 H3C1 MR1 CDK9 DNAJA2 MAPK8 THSD7A NPTN MRPS26 PPARD IGFBP2 NOD2 CRYM INSIG1 ERBB4 TIMP1 BRCA1 HSPH1 TET2 SPANXA1 TG PASD1 B2M PROS1 ABCC11 SOCS3 CACNA1A ITGA6 TMPO NECTIN1 NPY MSN CD1C IL1A ELK3 MAGEA1 ROR1 LIG4 ABCA1 PLAT TNFRSF10B SPAM1 NCSTN S100A9 ANKRD30A CHAT RAB17 B4GALT1 WNT2 CLEC7A MFGE8 KLK13 OAS3 UPK1A CTCF CEACAM3 MIA2 ICOSLG BSG EHF TNFRSF9 CEACAM5 FAS IL21 LNX1 CXCR2 ERBB2 FGFR1 PIBF1 ACOD1 POLD3 TUBB PPHLN1 MPL DMD TYRP1 KCNJ6 IL7 KIR2DL3 LGMN CD1A NUMA1 CCR5

Column: Table_5.XLSX-DEGs-Intersection-DEGs-Intersection
Genes (23): FGF17 SHE KCNN4 CLEC2D RSAD2 SLC25A13 ADGRL4 GPR171 ALAS2 PGLYRP1 PLA2G12B SPP2 TMEM26 ACTA2 BCL3 IFIT1 TSLP EDN1 GBP2 CYSLTR1 PLN PKHD1 LCN2

Column: Table_5.XLSX-DEGs-Intersection-DEGs-Intersection-up
Genes (14): FGF17 CYSLTR1 ADGRL4 ACTA2 BCL3 GBP2 PLN PGLYRP1 SHE PKHD1 RSAD2 PLA2G12B CLEC2D KCNN4

Column: Table_7.XLSX-Sheet1-Table_S7_The_correlation_of_eight_genes_and_TFs
Genes (8): RSAD2 ADGRL4 PLN GPR171 SLC25A13 PLA2G12B BCL3 GBP2

Column: Table_7.XLSX-Sheet1-Unnamed_1
Genes (57): FOXO3 HNF1B PAX5 NR2E3 RUNX1 ESRRG HNF1A DLX1 LHX3 ETS1 SOX10 NR2E1 FOXK1 MECOM SOX1 CREB1 SHOX2 SOX5 SOX7 CEBPA NFYA IRF1 EBF1 BACH1 STAT2 ESRRB BARHL1 RFX1 HIC1 MITF ALX4 RXRA THAP11 ZBTB2 NFE2L2 ERG YY1 ZIC1 NEUROG1 PRDM14 NFATC1 SOX11 ZIC3 FOXN1 HIF1A KLF1 SIX4 JUN FOXJ3 STAT3 PLAGL1 HOXA5 IKZF3 BHLHE40 NRF1 TCF3 SREBF1

Column: Table_8.XLSX-Sheet2-Unnamed_2
Genes (5): PLA2G12B GPR171 BCL3 GBP2 ADGRL4
